Paper: PMC4864451
Gene lists read by software from the paper's tables and supplementary files (Rummagene). Names were converted to human gene symbols, whatever the organism studied; row order is not kept.

Column: ART-67-2076-s001.docx-0-Nearest_gene_s_1; ART-67-2076-s001.docx-0-Location
Caption: Supplementary Figure 1: Annotation example outlining the proximal femur using 65 points.Supplementary Figure 2: Shape model modes of multivariate results. “Mixed/female/male SSM” refers to the SSM used in the association analysis. Each figure shows the average (–) and ±2.5 standard deviations.Supplementary Table 1: Summary of SNPs associated with hip OA or proximal femur morphology (TJR = total joint replacement (hip/knee); THR = total hip replacement; OA = osteoarthritis; TKR = total knee replacement; JSW = joint space width; SSM = statistical shape model; FNAL = femoral neck axis length; FNW = femoral neck width; FSW = femoral shaft width; BR = buckling ratio; FNSA = femoral neck shaft angle; NNSM = narrow neck section modulus). “Expected significance level” is the p‐value threshold used in the original study for the results to be significant.Supplementary Table 2: Candidate arcOGEN SNPs selected for this study: Original SNPs are those reported in the literature as associated with hip osteoarthritis or proximal femur morphology. “arcOGEN SNP in LD” lists the final 41 SNPs included in this study which includes those in high LD (defined as r2 or D' >0.85) with the “Original SNP”. “Gender‐subset” specifies the gender strata where association was found in the original study and hence the gender stratum used in this study.Supplementary Table 3: Percentage of shape variation explained by the modes of the mixed‐gender, female and male SSMs (n = number of subjects included in the model).Supplementary Table 4: Association between univariate SSM modes of the proximal femur and previously reported hip osteoarthritis or morphology susceptibility SNPs (MAF = minor allele frequency) after adjustment for height as well as for age, BMI and height. The expected level for significance was a familywise p‐value <0.05. All results were obtained running 100,000 permutation tests following an additive genetic model (if not stated otherwise).Supplementary Table 5: Multivariate association between the three most contributing SSM modes of the proximal femur and previously reported hip osteoarthritis or morphology susceptibility SNPs (MAF = minor allele frequency) after adjustment for height as well as for age, BMI and height. The expected level for significance after Bonferroni correction was a p‐value <0.001. All results were obtained following an additive genetic model.Supplementary Table 6: Summary of power calculations for detecting an association with SSM modes 5 (effect size of rs4836732: −0.002899), 7 (effect size of rs6976: −0.001837) or 9 (effect size of rs5009270: −0.001611), assuming a Type I error rate of 5%. All effect sizes were taken from the univariate analyses following an additive genetic model (MAF = minor allele frequency)  Click here for additional data file
Genes (35): TLE3 DOT1L CDC5L FOXQ1 WSB1 SUPT3H ASTN2 RUNX1T1 NCOA3 TP63 CYP17A1 CHST11 MCF2L OSBPL1A GLT8D1 VEGFA FTO OR4K14 IFRD1 SMAD3 FRZB DIO2 TBC1D8 GDF5 TMEM38B BLM RTP3 CAMK2B PTHLH RAP1A SLC27A1 COL11A1 PIK3R1 ENPP1 TPRA1
